Paper: PMC9307320 (part 4 of 25)
Source: Rummagene, which extracts columns of genes from supplementary tables. Genes are given as human symbols even where the study used another organism, and not in the table's order.

Column: si_table_6_ddac043.xlsx-dendritic-ensembl_id
Caption: (n = 10) and neovascular AMD (n = 2) donors across all cell populations (**Supplementary Material, Table S6**)  Click here for additional data file
Genes (1240): A2M, AAK1, ABCA1, ABL2, ACSL1, ACSL3, ACTB, ACTG1, ACTR2, ACTR3, ADA2, ADAM28, ADAM9, ADAP2, ADM, AFF4, AGFG1, AGO2, AHNAK, AHR, AHSA1, AIF1, AKAP12, AKAP13, AKAP9, ALCAM, ALDH2, ALOX5AP, AMD1, ANKRD11, ANKRD12, ANKRD37, ANP32B, ANXA1, ANXA2, ANXA5, AP1B1, AP1S2, AP2M1, AP2S1, APLP2, APOE, APRT, AREG, ARF1, ARF4, ARF6, ARFGAP3, ARGLU1, ARHGAP18, ARHGDIA, ARHGDIB, ARHGEF2, ARID3A, ARID4B, ARIH1, ARL4A, ARL4C, ARL5B, ARL6IP1, ARL6IP5, ARL8B, ARPC1B, ARPC2, ARPC3, ARPC4, ARPC5, ARRB2, ARRDC3, ASAH1, ATF3, ATF4, ATF5, ATF6, ATF7IP2, ATP13A3, ATP1A1, ATP1B1, ATP1B3, ATP2A2, ATP2B1, ATP5F1B, ATP5F1D, ATP5F1E, ATP5IF1, ATP5MC2, ATP5MC3, ATP5ME, ATP5MF, ATP5MG, ATP5MJ, ATP5MK, ATP5PD, ATP6AP1, ATP6AP2, ATP6V0B, ATP6V0D1, ATP6V0E1, ATP6V1B2, ATP6V1F, ATP6V1G1, ATRX, AZIN1, B2M, B3GNT5, B4GALT1, BACH1, BAG3, BASP1, BAZ1A, BBLN, BBX, BCAS2, BCL2, BCL2A1, BCL3, BHLHE40, BHLHE41, BID, BIRC2, BIRC3, BLOC1S6, BLVRB, BMP2K, BNIP3L, BOD1L1, BRAF, BRD2, BRI3, BRK1, BST2, BTF3, BTG1, BTG2, BZW1, C11orf58, C12orf57, C1QA, C1QB, C1QC, C1orf162, C1orf56, C3AR1, C5AR1, C6orf62, CACYBP, CALM1, CALM2, CALR, CANX, CAP1, CAPG, CAPZA1, CAPZA2, CAPZB, CARD16, CASP1, CASP4, CAST, CCDC88A, CCL2, CCL20, CCL22, CCL3, CCL3L3, CCL4, CCL4L2, CCND2, CCNI, CCNL1, CCR7, CCRL2, CCT4, CD14, CD163, CD164, CD1C, CD300A, CD302, CD37, CD4, CD40, CD44, CD48, CD53, CD55, CD58, CD63, CD74, CD81, CD83, CD84, CD86, CD9, CD93, CD99, CDC37, CDC42, CDC42EP3, CDC42SE1, CDKN1A, CDV3, CEBPB, CEBPD, CELF2, CEMIP2, CEP170, CFD, CFL1, CFLAR, CHCHD10, CHCHD2, CHD1, CHD2, CHD4, CHML, CHMP1B, CHMP4B, CHORDC1, CHST11, CIRBP, CITED2, CKLF, CKS2, CLEC10A, CLEC2B, CLEC4E, CLEC7A, CLIC1, CLIC4, CLK1, CLTA, CLTC, CMTM6, CNBP, CNPY3, COMMD6, COPE, CORO1A, COTL1, COX17, COX4I1, COX5B, COX6A1, COX6B1, COX6C, COX7A2, COX7B, COX7C, COX8A, COXFA4, COXFA4L3, CPEB4, CPM, CPVL, CR1, CREG1, CREM, CSDE1, CSF1R, CSF2RA, CSGALNACT2, CSNK1A1, CSRNP1, CST3, CSTB, CTNNB1, CTSB, CTSC, CTSD, CTSH, CTSL, CTSS, CTSZ, CXCL1, CXCL16, CXCL2, CXCL3, CXCL8, CXCR4, CYBA, CYBB, CYCS, CYFIP1, CYLD, CYRIA, CYRIB, CYTH1, CYTIP, DAB2, DAZAP2, DBI, DDIT3, DDIT4, DDX17, DDX18, DDX21, DDX24, DDX3X, DDX3Y, DDX5, DEK, DENND4A, DNAJA1, DNAJA4, DNAJB1, DNAJB11, DNAJB4, DNAJB6, DNAJC3, DNAJC8, DNTTIP2, DOCK2, DOK2, DPYSL2, DRAM1, DRAP1, DSE, DUSP1, DUSP2, DUSP4, DUSP5, DUSP6, DYNC1H1, DYNLL1, EDEM1, EDF1, EEF1A1, EEF1B2, EEF1D, EEF2, EFHD2, EGR1, EGR3, EHD1, EIF1, EIF1AX, EIF1B, EIF2S2, EIF3A, EIF3E, EIF3F, EIF3G, EIF3H, EIF3J, EIF3K, EIF3L, EIF4A2, EIF4A3, EIF4B, EIF4E, EIF4G2, EIF5, ELF1, ELL2, ELOB, ELOC, ELOVL5, EMILIN2, EMP1, EMP3, ENO1, ENY2, EPB41L2, EPB41L3, EREG, ERN1, ERO1B, ERP29, ETF1, ETS2, ETV3, ETV6, EVI2B, EZR, F13A1, FABP5, FAM107B, FAM133B, FAM53C, FAU, FCER1A, FCER1G, FCGR1A, FCGR2A, FCGR2B, FCGR3A, FCGRT, FERMT3, FGD4, FGL2, FILIP1L, FKBP1A, FKBP2, FKBP4, FKBP5, FLNA, FNBP1, FNIP2, FOLR2, FOS, FOSB, FOSL2, FOXN3, FOXO3, FOXP1, FPR1, FRMD4B, FTH1, FTL, FUS, FXYD5, FYB1, G0S2, GADD45A, GADD45B, GAPDH, GBP1, GBP2, GDI2, GEM, GK, GLA, GLIPR1, GLRX, GLS, GLUL, GMFG, GNA13, GNAI2, GNAI3, GNAQ, GNAS, GNB1, GNB2, GNG5, GOLGA4, GOLGB1, GPAT3, GPBP1, GPR132, GPR183, GPR84, GPSM3, GPX4, GRB2, GRINA, GRN, GSN, GSTK1, GSTO1, GSTP1, GTF2B, GUK1, H1-10, H2AC25, H2AZ1, H2AZ2, H3-3A, H3-3B, H4C3, HADHA, HAPSTR1, HBEGF, HCLS1, HCST, HDLBP, HERPUD1, HES1, HES4, HEXA, HEXB, HEXIM1, HIF1A, HIGD2A, HINT1, HLA-A, HLA-B, HLA-C, HLA-DMA, HLA-DMB, HLA-DPA1, HLA-DPB1, HLA-DQA1, HLA-DQA2, HLA-DQB1, HLA-DRA, HLA-DRB1, HLA-DRB5, HLA-E, HMGB1, HMGB2, HMGN1, HMGN2, HMGN3, HMOX1, HNRNPA0, HNRNPA1, HNRNPA2B1, HNRNPA3, HNRNPAB, HNRNPC, HNRNPD, HNRNPDL, HNRNPF, HNRNPH1, HNRNPH3, HNRNPK, HNRNPM, HNRNPU, HSBP1, HSP90AA1, HSP90AB1, HSP90B1, HSPA1A, HSPA1B, HSPA5, HSPA6, HSPA8, HSPA9, HSPB1, HSPD1, HSPE1, HSPH1, ICAM1, ICAM4, ID2, IDI1, IER2, IER3, IER5, IFI16, IFI30, IFITM2, IFITM3, IFNGR1, IFNGR2, IFRD1, IGSF6, IL10RA, IL13RA1, IL18, IL1A, IL1B, IL1R1, IL1R2, IL1RN, IL23A, IL4I1, IL6R, INSIG1, INTS6, IQGAP1, IQGAP2, IRAK3, IRF1, IRF2BP2, IRF8, IRS2, ISG15, ISG20, ITGA5, ITGAX, ITGB1, ITGB2, ITM2B, ITPR2, IVNS1ABP, JAK1, JAML, JMJD1C, JOSD1, JUN, JUNB, JUND, KCTD12, KDM6B, KHDRBS1, KIF5B, KLF10, KLF2, KLF4, KLF6, KMO, KMT2C, KMT2E, KTN1, KYNU, LAIR1, LAMP1, LAMP2, LAMTOR4, LAP3, LAPTM4A, LAPTM5, LAT2, LCP1, LCP2, LDHA, LDHB, LDLRAD4, LGALS1, LGALS3, LGMN, LILRB2, LIMS1, LIPA, LITAF, LMNA, LPAR6, LPXN, LRP1, LRRFIP1, LSP1, LST1, LY6K, LY86, LY96, LYN, LYVE1, LYZ, M6PR, MACF1, MACROH2A1, MAF, MAFB, MAFF, MAFG, MALT1, MAN1A1, MANF, MAP1LC3B, MAP2K3, MAP3K2, MAP3K8, MAP4K4, MAPK6, MARCKS, MAT2A, MBNL1, MBP, MCL1, MEF2A, MEF2C, METRNL, MFSD1, MGAT1, MGP, MIDN, MKNK2, MMP19, MMP9, MNDA, MOB1A, MORF4L1, MORF4L2, MPEG1, MRC1, MRPL18, MRPS6, MS4A4A, MS4A6A, MS4A7, MSN, MSR1, MT2A, MTCH1, MTDH, MTPN, MXD1, MYADM, MYH9, MYL12A, MYL12B, MYL6, MYLIP, MYO5A, MYO9B, MZT2B, N4BP2L2, NABP1, NACA, NAIP, NAMPT, NAP1L1, NASP, NBN, NCKAP1L, NCOA4, NDUFA1, NDUFB1, NDUFB11, NDUFB2, NDUFB4, NEDD8, NEU1, NFAT5, NFE2L2, NFIL3, NFKB1, NFKB2, NFKBIA, NFKBID, NFKBIZ, NINJ1, NIPBL, NLRP3, NOP10, NOP53, NPC2, NPM1, NQO2, NR4A1, NR4A2, NR4A3, NRIP1, NRP1, NRP2, NSA2, NUCKS1, NUCLEOLIN, NUDC, NUFIP2, NUMB, OAZ1, OGFRL1, OLR1, OSBPL8, OSM, OST4, OTUD1, P2RX7, P4HA1, P4HB, PABPC1, PABPC4, PAK2, PAPOLA, PARK7, PARP14, PCBP1, PCBP2, PCF11, PCM1, PDCL3, PDE4A, PDE4B, PDE4DIP, PDGFB, PDIA3, PDIA4, PDIA6, PDK4, PEBP1, PELI1, PFDN5, PFKFB3, PFN1, PGK1, PHACTR1, PHLDA1, PHLDA2, PICALM, PIK3R1, PILRA, PIM3, PKIB, PKM, PLAU, PLAUR, PLCG2, PLD3, PLEK, PLEKHO1, PLIN2, PLK3, PLSCR1, PLTP, PLXDC2, PMAIP1, PNISR, PNP, PNPLA8, PNRC1, PNRC2, POLR2A, POLR2L, POMP, PPA1, PPDPF, PPIA, PPIB, PPIF, PPP1CB, PPP1R10, PPP1R12A, PPP1R14B, PPP1R15A, PPP1R15B, PPT1, PRDM1, PRDX1, PRDX5, PRDX6, PREX1, PRKAR1A, PRNP, PRPF38B, PRPF40A, PRRC2C, PSAP, PSMA7, PSME1, PSME2, PTEN, PTGER4, PTGES3, PTGS2, PTMA, PTMS, PTP4A2, PTPN1, PTPN2, PTPRC, PTPRE, PURB, PYCARD, QKI, RAB11FIP1, RAB1A, RAB20, RAB21, RAB31, RAB5C, RAB7A, RAC1, RACK1, RALA, RAN, RANBP2, RAP1A, RAP1B, RAP2B, RAPGEF1, RAPGEF2, RASGEF1B, RASGRP3, RASSF4, RASSF5, RB1, RBBP6, RBBP8, RBM25, RBM3, RBM39, RBM47, RBM8A, RBPJ, RCAN1, REL, REV3L, RGCC, RGS1, RGS10, RGS2, RHBDF2, RHEB, RHOA, RHOB, RHOF, RHOG, RHOQ, RILPL2, RIPK2, RNASE1, RNASE6, RNASET2, RNF13, RNF130, RNF144B, RNF149, RNF213, RNH1, ROCK1, RPL10, RPL10A, RPL11, RPL12, RPL13, RPL13A, RPL14, RPL15, RPL17, RPL18, RPL18A, RPL19, RPL21, RPL22, RPL22L1, RPL23, RPL23A, RPL24, RPL26, RPL27, RPL27A, RPL28, RPL29, RPL3, RPL30, RPL31, RPL32, RPL34, RPL35, RPL35A, RPL36, RPL36A, RPL36AL, RPL37, RPL37A, RPL38, RPL39, RPL4, RPL41, RPL5, RPL6, RPL7, RPL7A, RPL8, RPL9, RPLP0, RPLP1, RPLP2, RPS10, RPS11, RPS12, RPS13, RPS14, RPS15, RPS15A, RPS16, RPS17, RPS18, RPS19, RPS2, RPS20, RPS21, RPS23, RPS24, RPS25, RPS26, RPS27, RPS27A, RPS27L, RPS28, RPS29, RPS3, RPS3A, RPS4X, RPS5, RPS6, RPS7, RPS8, RPS9, RPSA, RRAD, RRBP1, RSRC2, RSRP1, RTN4, RUNX1, RYBP, S100A10, S100A11, S100A4, S100A6, S100A8, S100A9, SAMHD1, SAMSN1, SAP18, SAP30, SARAF, SAT1, SATB1, SAV1, SCAF11, SDC4, SDCBP, SDCCAG8, SDF2L1, SDS, SEC11A, SEC14L1, SEC22B, SEC61B, SEC61G, SEC62, SELENOK, SELENOP, SEM1, SEPTIN2, SEPTIN7, SERBP1, SERF2, SERINC1, SERP1, SERPINA1, SERPINB1, SERPINB9, SERTAD1, SESTD1, SET, SF3B1, SFPQ, SGK1, SH3BGRL, SH3BGRL3, SH3BP5, SH3KBP1, SIPA1L1, SKAP2, SKIL, SKP1, SLA, SLAMF7, SLC11A1, SLC16A10, SLC16A3, SLC1A3, SLC20A1, SLC25A3, SLC25A5, SLC25A6, SLC2A3, SLC38A2, SLC3A2, SLC43A3, SLC5A3, SLC7A5, SLC8A1, SLCO2B1, SMAP2, SMG1, SNRPB, SNRPD2, SNRPG, SNU13, SNX3, SNX6, SNX9, SOCS3, SOD1, SON, SP100, SPAG9, SPCS2, SPCS3, SPI1, SPINT2, SQSTM1, SRGAP1, SRGN, SRP14, SRRM1, SRRM2, SRSF11, SRSF2, SRSF3, SRSF5, SRSF7, SSR1, SSR2, SSR3, SSR4, ST13, ST3GAL6, STAB1, STAG2, STAT3, STIP1, STK17B, STK4, STOM, STX11, STX4, SUB1, SUMO2, SYAP1, SYNGR2, SYNJ2, TACC1, TAF1D, TAF7, TAGAP, TAGLN2, TAMALIN, TANK, TAOK3, TAX1BP1, TBCA, TBXAS1, TCF25, TCF4, TCHH, TCOF1, TCP1, TENT5A, TET2, TEX14, TFRC, TGFB1, TGFBI, TGIF1, TGOLN2, THAP2, THBD, THBS1, THEMIS2, TIMP1, TIMP2, TIPARP, TKT, TLN1, TLR2, TMA7, TMBIM6, TMEM120B, TMEM123, TMEM14C, TMEM165, TMEM176B, TMEM258, TMEM59, TMSB10, TMSB4X, TNF, TNFAIP2, TNFAIP3, TNFAIP6, TNFAIP8, TNFRSF1B, TNFSF13B, TNFSF14, TNFSF9, TNIP3, TOMM20, TOMM7, TOP1, TPI1, TPM3, TPM4, TPP1, TPRA1, TPT1, TRA2A, TRA2B, TRAF1, TRIB1, TRIR, TRMT112, TSC22D2, TSC22D3, TSPO, TSPYL2, TUBA1A, TUBA1B, TUBA1C, TUBB, TUBB4B, TUT7, TXN, TXNIP, TYMP, TYROBP, UBA52, UBALD2, UBB, UBC, UBE2B, UBE2D3, UBE2S, UBL5, UBXN1, UBXN4, UCP2, UGCG, UPP1, UQCR10, UQCR11, UQCRB, UQCRH, UQCRQ, USP12, USP36, USP53, UTRN, UXT, VAMP8, VAPA, VASP, VCAN, VEGFA, VIM, VMO1, VMP1, VPS13C, VSIG4, VSIR, WAS, WDR45B, WIPF1, WNK1, WSB1, WTAP, XBP1, XRCC5, YBX1, YBX3, YME1L1, YPEL5, YWHAB, YWHAE, YWHAH, YWHAZ, ZBTB10, ZC3H12A, ZC3HAV1, ZEB2, ZFAND2A, ZFAND5, ZFHX3, ZFP36, ZFP36L1, ZFP36L2, ZFYVE16, ZNF207, ZNF267, ZNF331, ZNF706, ZSWIM6

Column: si_table_6_ddac043.xlsx-fibroblast-gene
Caption: (n = 10) and neovascular AMD (n = 2) donors across all cell populations (**Supplementary Material, Table S6**)  Click here for additional data file
Genes (1554): A2M, ABCA8, ABHD5, ABI3BP, ABLIM1, ACADVL, ACAP2, ACSL3, ACSL4, ACTB, ACTG1, ACTN1, ACTN4, ACTR2, ADAMTS1, ADAMTSL3, ADD1, ADD3, ADH1B, ADH5, ADI1, ADIRF, ADM, AEBP1, AFF4, AGT, AHCYL1, AHI1, AHNAK, AIG1, AK3, AKAP12, AKAP13, AKAP9, ALDH1A1, ALDH1A2, ALDH2, ALDH7A1, ALKAL2, ALKBH7, AMD1, ANAPC11, ANAPC16, ANGPT1, ANGPTL4, ANK3, ANKH, ANKRD11, ANKRD12, ANP32B, ANP32E, ANTXR1, ANXA1, ANXA11, ANXA2, ANXA5, ANXA6, ANXA7, AP2M1, AP2S1, APLP2, APOD, APOE, APP, APRT, ARF1, ARF4, ARGLU1, ARHGAP21, ARHGAP29, ARHGAP42, ARHGAP5, ARHGDIA, ARHGDIB, ARID1B, ARID4B, ARID5B, ARIH1, ARL1, ARL2, ARL3, ARL4D, ARL5B, ARL6IP1, ARL6IP5, ARLN, ARPC2, ARPC3, ARPC5, ARPP19, ARRDC3, ASH1L, ASPH, ATF3, ATF4, ATF7IP, ATOX1, ATP1A1, ATP1B1, ATP1B3, ATP2A2, ATP5F1A, ATP5F1B, ATP5F1C, ATP5F1D, ATP5F1E, ATP5IF1, ATP5MC2, ATP5MC3, ATP5ME, ATP5MF, ATP5MG, ATP5MJ, ATP5MK, ATP5PD, ATP5PF, ATP5PO, ATP6AP2, ATP6V0E1, ATP6V1F, ATP6V1G1, ATRAID, ATRX, AURKAIP1, B2M, BAG3, BAMBI, BASP1, BAZ1B, BBX, BCAP29, BCL6, BCLAF1, BDH2, BEX3, BEX4, BGN, BHLHE40, BICC1, BLMH, BLOC1S1, BLTP1, BLVRB, BMP5, BMPR2, BNIP3L, BOC, BOD1L1, BPNT2, BPTF, BRD2, BRD4, BRI3, BRK1, BSG, BST2, BTF3, BTG1, BTG2, BTG3, BZW1, C11orf58, C11orf96, C12orf57, C19orf53, C1QTNF1, C1R, C1RL, C1S, C3, C6orf62, CA12, CACYBP, CALCOCO2, CALD1, CALM1, CALM2, CALM3, CALR, CALU, CAMK2D, CAMK2N1, CAMLG, CANX, CAPNS1, CAPZB, CAST, CAVIN1, CBX3, CCDC68, CCDC71L, CCDC80, CCDC85B, CCL2, CCL26, CCN1, CCN2, CCND1, CCND2, CCNI, CCNL1, CCT3, CCT7, CD151, CD164, CD302, CD40, CD47, CD59, CD63, CD74, CD81, CD9, CD99, CDC42, CDC42BPA, CDH11, CDKN1A, CDKN1C, CDO1, CDV3, CEBPB, CEBPD, CFAP97, CFD, CFH, CFL1, CFLAR, CHCHD10, CHCHD2, CHD1, CHD2, CHD3, CHD4, CHD9, CHI3L1, CHI3L2, CHMP1B, CHMP2A, CHMP2B, CHMP3, CHMP5, CHURC1, CIAO2B, CIRBP, CITED2, CLEC11A, CLIC1, CLIC4, CLIP1, CLK1, CLMP, CLTA, CLTB, CLU, CMPK1, CNBP, CNN3, CNTFR, CNTN1, COL10A1, COL1A1, COL1A2, COL25A1, COL3A1, COL4A1, COL4A2, COL6A1, COL6A2, COL8A1, COL8A2, COMMD6, COMT, COPE, COPS9, COPZ2, COX14, COX15, COX17, COX20, COX4I1, COX5B, COX6A1, COX6B1, COX6C, COX7A1, COX7A2, COX7A2L, COX7B, COX7C, COX8A, COXFA4, CP, CPE, CPED1, CPNE3, CPQ, CPXM1, CRABP1, CREBRF, CREM, CRIM1, CRISPLD2, CRYAB, CSDE1, CSNK1A1, CSRNP1, CSRP1, CSRP2, CST3, CSTB, CTHRC1, CTNNA1, CTNNAL1, CTNNB1, CTSB, CTSC, CTSD, CTSF, CTSK, CTSL, CTSO, CTSZ, CUTA, CUX1, CXCL12, CXCL2, CYB5A, CYB5R3, CYBA, CYBRD1, CYCS, CYP1B1, CYP4X1, DAB2, DAD1, DBI, DCN, DCTN3, DDAH2, DDIT3, DDIT4, DDIT4L, DDR2, DDT, DDX17, DDX18, DDX21, DDX24, DDX3X, DDX5, DDX6, DEK, DEPP1, DHRS3, DHX36, DIO2, DKK3, DMD, DNAJA1, DNAJB1, DNAJB14, DNAJB4, DNAJB6, DNAJB9, DNAJC1, DNAJC15, DNAJC3, DNAJC8, DPYSL2, DPYSL3, DRAP1, DSE, DST, DSTN, DTWD1, DUSP1, DUSP5, DUT, DYNC1H1, DYNC1I2, DYNC1LI2, DYNLL1, DYNLRB1, EBF1, ECE1, ECH1, ECHS1, ECRG4, EDF1, EDN3, EEA1, EEF1A1, EEF1B2, EEF1D, EEF2, EFEMP1, EFEMP2, EFNB2, EGFL6, EGFR, EGR1, EID1, EIF1, EIF1AX, EIF1B, EIF2S2, EIF3A, EIF3E, EIF3F, EIF3G, EIF3H, EIF3I, EIF3J, EIF3K, EIF4A2, EIF4A3, EIF4B, EIF4G2, EIF4H, EIF5, EIF5A, EIF5B, ELL2, ELOB, ELOC, EMC7, EMCN, EMILIN1, EMP1, EMP2, EMP3, ENG, ENO1, ENY2, EPAS1, EPB41L2, EPHX1, EPS8, ERH, ERLEC1, ERP29, ERRFI1, ESD, ETF1, ETFB, ETS2, F3, FABP4, FABP5, FAM107A, FAM107B, FAM133B, FAM3C, FAM43A, FAU, FBLN1, FBLN5, FBN1, FBXO32, FCGRT, FERMT2, FGF7, FGFR1, FGFR1OP2, FHL1, FHL2, FILIP1L, FIS1, FKBP1A, FKBP2, FKBP5, FKBP8, FLNA, FLRT2, FMNL2, FMOD, FN1, FNDC3A, FNDC3B, FOS, FOSB, FOSL2, FOXC1, FOXF2, FOXO3, FOXP1, FRMD6, FRZB, FSTL1, FTH1, FTL, FUS, FXR1, G0S2, GABARAPL1, GABARAPL2, GADD45A, GADD45B, GADD45GIP1, GAPDH, GAS1, GAS6, GBP2, GCC2, GCSH, GDF15, GEM, GGT5, GHITM, GINM1, GLG1, GLO1, GLS, GLUL, GMDS, GNAI2, GNAS, GNB1, GNB2, GNG11, GNG5, GOLGA4, GOLGB1, GOLIM4, GPBP1, GPC3, GPM6B, GPNMB, GPRC5A, GPX3, GPX4, GRINA, GSN, GSPT1, GSTM3, GSTO1, GSTP1, GTF2A2, GTF2B, GTF2I, GUCY1A1, GUK1, GULP1, H1-10, H2AJ, H2AX, H2AZ1, H2AZ2, H3-3A, H3-3B, H4C3, HBP1, HDDC2, HDGFL3, HDLBP, HERPUD1, HES1, HEXIM1, HHIP, HIF1A, HIGD1A, HINT1, HIPK2, HLA-A, HLA-B, HLA-C, HLA-E, HMGB1, HMGB2, HMGN1, HMGN2, HMGN3, HMOX1, HNRNPA0, HNRNPA1, HNRNPA2B1, HNRNPA3, HNRNPAB, HNRNPC, HNRNPD, HNRNPDL, HNRNPF, HNRNPH1, HNRNPH3, HNRNPK, HNRNPM, HNRNPR, HNRNPU, HOOK3, HP1BP3, HSBP1, HSP90AA1, HSP90AB1, HSP90B1, HSPA1A, HSPA1B, HSPA5, HSPA8, HSPA9, HSPB1, HSPB6, HSPD1, HSPE1, HSPH1, HTATSF1, HTRA1, ICAM1, ID1, ID2, ID3, ID4, IDI1, IDS, IER2, IER3, IER5, IER5L, IFI16, IFI6, IFITM1, IFITM2, IFITM3, IFNAR1, IFNGR2, IFRD1, IGFBP2, IGFBP3, IGFBP4, IGFBP5, IGFBP6, IGFBP7, IL1R1, IL33, IL6, IL6ST, INTS6, IRF1, IRF2BP2, IRX2, ISCU, ISLR, ISYNA1, ITGA8, ITGAV, ITGB1, ITGB5, ITGBL1, ITM2B, ITPRID2, JAG1, JAK1, JAM3, JCAD, JMJD1C, JTB, JUN, JUNB, JUND, KANK2, KCNE4, KCTD12, KDELR1, KDELR2, KDM6B, KHDRBS1, KIF5B, KLF10, KLF2, KLF4, KLF9, KMT2A, KMT2E, KRT10, KTN1, LAMA4, LAMB1, LAMP1, LAMP2, LAMTOR4, LAMTOR5, LAP3, LAPTM4A, LDB2, LDHA, LDHB, LEPR, LEPROT, LGALS1, LGALS3, LGALS3BP, LHFPL6, LIFR, LIMA1, LIMCH1, LIMS1, LITAF, LMAN1, LMCD1, LMNA, LMO3, LMO4, LONP2, LPIN1, LPL, LPP, LRP1, LRPAP1, LSM3, LSP1, LTBP2, LTBP3, LTBP4, LUC7L3, LUM, LXN, LY6E, MACF1, MAF, MAFB, MAFF, MAGED2, MAN1C1, MAP1B, MAP1LC3A, MAP1LC3B, MAP3K20, MAP9, MAPK10, MARCKS, MAT2A, MBNL1, MBNL2, MCL1, MDH1, MDK, MEDAG, MESD, METAP2, METTL9, MFAP4, MFGE8, MGP, MGST1, MGST3, MICOS10, MIDN, MIER1, MIF, MKNK2, MMP2, MORF4L1, MORF4L2, MPC2, MPHOSPH8, MPZL1, MRC2, MRFAP1, MRNIP, MRPL20, MRPL33, MRPL51, MRPS21, MRPS6, MT-ATP6, MT-ATP8, MT-CO1, MT-CO2, MT-CO3, MT-CYB, MT-ND1, MT-ND2, MT-ND3, MT-ND4, MT-ND4L, MT-ND5, MT-ND6, MT1A, MT1E, MT1M, MT1X, MT2A, MTCH1, MTDH, MTPN, MXI1, MXRA7, MXRA8, MYADM, MYC, MYCBP2, MYH10, MYL12A, MYL12B, MYL6, MYL9, MYLIP, MYLK, MYOC, MZT2B, N4BP2L2, NAA38, NABP1, NACA, NAMPT, NAP1L1, NASP, NAV1, NBDY, NBL1, NCKAP1, NCOA7, NDFIP1, NDN, NDNF, NDRG1, NDUFA1, NDUFA11, NDUFA13, NDUFA2, NDUFA3, NDUFA5, NDUFAB1, NDUFAF3, NDUFB1, NDUFB10, NDUFB11, NDUFB2, NDUFB3, NDUFB4, NDUFB5, NDUFB7, NDUFB8, NDUFC1, NDUFC2, NDUFS4, NDUFS5, NDUFS6, NDUFS7, NDUFS8, NECAB1, NEDD8, NENF, NET1, NFAT5, NFE2L2, NFIA, NFIB, NFIC, NFIL3, NFIX, NFKBIA, NFKBIZ, NHERF2, NID1, NIPBL, NKTR, NME3, NNMT, NONO, NOP53, NPC2, NPM1, NR1D1, NR2F1, NR2F2, NR3C1, NR4A1, NR4A3, NRP1, NRP2, NSA2, NSD3, NUCB1, NUCB2, NUCKS1, NUCLEOLIN, NUDC, NUDT4, NUFIP2, NUPR1, OAF, OAT, OAZ1, OCIAD1, ODC1, ODF2L, OGN, OLFML3, OMD, OSBPL1A, OSBPL8, OSMR, OST4, OSTC, OTULINL, P4HB, PA2G4, PABPC1, PAIP2, PAK2, PALLD, PAPOLA, PAPSS2, PARK7, PARVA, PBX1, PCBP1, PCBP2, PCF11, PCM1, PCMTD1, PCNP, PCOLCE, PCP4, PCYOX1, PDCD4, PDE1C, PDGFRA, PDGFRB, PDIA3, PDIA6, PDK4, PDLIM2, PDLIM5, PEBP1, PFDN2, PFDN5, PFKFB3, PFN1, PGAM1, PGF, PGK1, PGRMC1, PHACTR2, PHC2, PHF3, PHIP, PHLDA1, PHLDB2, PHPT1, PI16, PID1, PIEZO2, PIK3R1, PIM1, PITPNC1, PITX1, PITX2, PJA2, PKDCC, PKIG, PKM, PLA2G2A, PLAAT4, PLAC9, PLAGL1, PLAT, PLCG2, PLD3, PLEKHA6, PLEKHG2, PLIN2, PLK2, PLPP1, PLPP3, PLSCR1, PLXNC1, PMEPA1, PMP22, PNISR, PNN, PNRC1, PNRC2, POLR2A, POLR2L, POMP, POR, PPA1, PPDPF, PPFIA1, PPIA, PPIB, PPIG, PPP1CB, PPP1R10, PPP1R12A, PPP1R12B, PPP1R15A, PPP1R2, PRDM2, PRDX1, PRDX2, PRDX5, PRDX6, PRELP, PRKAR1A, PRKDC, PRNP, PRP4K, PRRC2C, PRRX1, PRRX2, PSAP, PSIP1, PSMA1, PSMA2, PSMA3, PSMA7, PSMB1, PSMB3, PSMB4, PSMB5, PSMC5, PSMD8, PSME1, PSME2, PTBP1, PTEN, PTGDS, PTGES3, PTGS2, PTMA, PTMS, PTN, PTP4A1, PTP4A2, PTPN13, PTPRA, PTTG1IP, PTX3, PURA, QKI, RAB13, RAB14, RAB1A, RAB21, RAB2A, RAB34, RAB5A, RAB7A, RABAC1, RABGAP1L, RAC1, RACK1, RAD21, RAMP2, RAN, RANBP1, RAP1B, RARRES1, RARRES2, RASD1, RB1CC1, RBBP4, RBBP6, RBBP7, RBIS, RBM25, RBM3, RBM39, RBM8A, RBMS1, RBMS3, RBMX, RBP1, RBP4, RBPJ, RBPMS, RBX1, RCAN1, RCAN2, RCN2, RDH10, RDX, REEP5, RERE, REV3L, RGCC, RGS16, RGS5, RHBDD2, RHEB, RHOA, RHOB, RHOBTB3, RHOC, RNASEH2C, RND3, RNF7, RNH1, RO60, ROCK1, ROCK2, ROMO1, RORA, RORB, RPL10, RPL10A, RPL11, RPL12, RPL13, RPL13A, RPL14, RPL15, RPL17, RPL18, RPL18A, RPL19, RPL21, RPL22, RPL22L1, RPL23, RPL23A, RPL24, RPL26, RPL27, RPL27A, RPL28, RPL29, RPL3, RPL30, RPL31, RPL32, RPL34, RPL35, RPL35A, RPL36, RPL36A, RPL36AL, RPL37, RPL37A, RPL38, RPL39, RPL4, RPL41, RPL5, RPL6, RPL7, RPL7A, RPL8, RPL9, RPLP0, RPLP1, RPLP2, RPN2, RPS10, RPS11, RPS12, RPS13, RPS14, RPS15, RPS15A, RPS16, RPS17, RPS18, RPS19, RPS19BP1, RPS2, RPS20, RPS21, RPS23, RPS24, RPS25, RPS26, RPS27, RPS27A, RPS27L, RPS28, RPS29, RPS3, RPS3A, RPS4X, RPS4Y1, RPS5, RPS6, RPS7, RPS8, RPS9, RPSA, RRAS, RRBP1, RSF1, RSL24D1, RSPO2, RSPO3, RSRC2, RSRP1, RTF1, RTN4, RTRAF, RWDD1, RYBP, S100A10, S100A11, S100A13, S100A4, S100A6, S1PR3, SAA1, SAMD11, SAP18, SAR1A, SARAF, SAT1, SAT2, SAV1, SBDS, SCAF11, SCARA5, SCOC, SCP2, SCPEP1, SCUBE1, SDC2, SDC4, SDCBP, SDHD, SDS, SEC11A, SEC31A, SEC61B, SEC61G, SEC62, SEC63, SELENBP1, SELENOF, SELENOH, SELENOK, SELENOM, SELENOP, SELENOS, SELENOT, SELENOW, SEM1, SEMA4A, SEPTIN11, SEPTIN7, SERBP1, SERF2, SERINC1, SERINC3, SERP1, SERPINB1, SERPINB6, SERPINE1, SERPINE2, SERPINF1, SERPING1, SERPINH1, SERTAD1, SESN3, SET, SETBP1, SF1, SF3B1, SF3B2, SF3B6, SFPQ, SFRP4, SH3BGRL, SH3BGRL3, SH3BP5, SH3YL1, SIVA1, SKIL, SKP1, SLC12A2, SLC25A3, SLC25A36, SLC25A37, SLC25A5, SLC25A6, SLC2A3, SLC38A2, SLC39A14, SLC3A2, SLC40A1, SLC44A1, SLC4A7, SLC5A3, SLC7A8, SLIRP, SLIT3, SLPI, SMAD3, SMAD9, SMARCA2, SMARCA5, SMIM14, SMOC1, SMOC2, SNRNP70, SNRPB2, SNRPD2, SNRPD3, SNRPE, SNRPF, SNRPG, SNRPN, SNTB2, SNU13, SNX3, SOCS3, SOD1, SOD2, SOD3, SON, SORBS2, SOX4, SP100, SPAG9, SPARC, SPARCL1, SPART, SPCS1, SPCS2, SPINT2, SPTAN1, SPTBN1, SQSTM1, SREK1, SRGN, SRI, SRP14, SRP9, SRRM1, SRRM2, SRSF11, SRSF2, SRSF3, SRSF4, SRSF5, SRSF6, SRSF7, SRSF9, SSB, SSBP1, SSBP3, SSPN, SSR2, SSR3, SSR4, ST13, STAG2, STAT3, STAU1, STK39, STMN1, STOM, SUB1, SUGT1, SULF1, SULF2, SUMO1, SUMO2, SUPT5H, SVIL, SYF2, SYNE1, SYNPO2, TACC1, TAF1D, TAF7, TAGLN, TAGLN2, TALDO1, TAX1BP1, TBCA, TBL1XR1, TCEA1, TCEAL2, TCEAL3, TCEAL4, TCEAL9, TCF25, TCF4, TERF2IP, TGFBI, TGFBR2, TGFBR3, TGM2, TGOLN2, THBS1, THRAP3, THSD4, THY1, TIAM1, TIMP1, TIMP2, TIMP3, TIPARP, TJP1, TKT, TLE5, TLN1, TM4SF1, TM9SF3, TMA7, TMBIM4, TMBIM6, TMCO1, TMED10, TMED2, TMEFF2, TMEM14C, TMEM165, TMEM176A, TMEM176B, TMEM230, TMEM256, TMEM258, TMEM50A, TMEM59, TMEM98, TMOD3, TMSB10, TMSB4X, TMT1A, TNFAIP2, TNFAIP6, TNFRSF1A, TNNC1, TNPO1, TNRC6B, TNS3, TOB1, TOMM20, TOMM7, TOP1, TOR1AIP2, TPD52L1, TPI1, TPM1, TPM2, TPM4, TPR, TPT1, TRA2A, TRA2B, TRAM1, TRDN, TRIB1, TRIM8, TRIP11, TRIR, TRMT112, TSC22D1, TSC22D2, TSC22D3, TSPAN3, TSPAN4, TSPAN8, TSPO, TSPYL1, TSPYL2, TTC3, TUBA1A, TUBA1B, TUBA1C, TUBB, TUBB4B, TUT4, TXN, TXNIP, TXNRD1, U2SURP, UACA, UAP1, UBA52, UBB, UBC, UBE2B, UBE2D3, UBE2H, UBE2I, UBE2S, UBL5, UBXN1, UBXN4, UFC1, UGCG, UGP2, UQCR10, UQCR11, UQCRB, UQCRH, UQCRQ, USP53, UTRN, UXT, VAMP2, VAMP5, VAPA, VASN, VCAM1, VCAN, VCL, VCP, VDAC1, VDAC2, VEGFB, VIM, VMO1, VMP1, VPS28, WAC, WASF2, WDR83OS, WFDC2, WLS, WNK1, WSB1, WTAP, WWTR1, XBP1, XRCC5, XRCC6, YAP1, YBX1, YBX3, YME1L1, YPEL3, YTHDC1, YWHAB, YWHAE, YWHAG, YWHAH, YWHAQ, YWHAZ, YY1, ZBED11, ZBTB16, ZBTB20, ZBTB7A, ZC3H13, ZCCHC24, ZEB1, ZEB2, ZFAND5, ZFHX3, ZFP36, ZFP36L1, ZFP36L2, ZMAT3, ZNF106, ZNF207, ZNF292, ZNF428, ZNF503, ZNF638, ZNF706, ZNHIT1, ZRANB2
